Gene lists read by software from the paper's tables and supplementary files (Rummagene). Names were converted to human gene symbols, whatever the organism studied; row order is not kept.

Genes (49): ABCC4 ACAT1 ALDH3B1 ALOX12 ARL6IP5 ATP5MF ATP5PB ATP5PD ATP5PF C1QBP CAT COPG1 COX5A COX5B COX7A2 CUZD1 DDRGK1 DDX39B EEF1B2 ERP44 GPAM H4C1 IVD LMAN1 LRPAP1 LRRC59 LTF MYCBP NDUFA5 NDUFAB1 OSTC PAFAH1B2 PCK2 PLSCR2 RPL10A RPL18 RPL6 RPL7 RPL7A RPS13 SDHA SLC15A2 SSR1 SURF4 SYPL1 TMED9 TMEM43 TREM1 UQCRC1
Column: 41598_2019_Article_46142.nxml--Gene_Name
Caption: The 59 GN exclusively detected during early lactation (i.e., 6 to 2**1**)  The 59 proteins detected in milk during early lactation (i.e., 6 to 21 DIM)ABCC4ACAT1ALDH3B1ALOX12ARL6IP5ATP5F1aATP5HaATP5JaATP5J2aBAT1Bt.64131C13H20ORF116aC1QBPCATCOPGCOX5ACOX5BCOX7A2CUZD1aDDRGK1DDX39BEEF1BGPAMHIST1H4AaIGaIVDLFLMAN1LOC789567LRPAP1LRRC59Man8MGC137099MYCBPNDUFA5NDUFAB1OSTCPAFAH1B2PCK2PLSCR2RPL10ARPL18RPL6RPL7RPL7ARPS13SAASDHASEC. 11CSEC. 61A1SLC15A2SSR1SURF4SYPL1TMED9TMEM43TREM1TXNDC4aUQCRC1

Paper: PMC6609625
